Paper: PMC9672458
Gene lists read by software from the paper's tables and supplementary files (Rummagene). Names were converted to human gene symbols, whatever the organism studied; row order is not kept.

Column: main.nxml--GDM_n_370
Caption: 25 carriers, resulting in a prevalence of 6.8% (95% CI: 4.6–9.8%) in our samples (**Table 2**)  Number of carriers of VUS and pathogenic variants among 370 women with GDMGCKHNF1AHNF4AHNF1BINSABCC8KCNJ11Total, specificTotal, combined
Genes (7): GCK, INS, ABCC8, KCNJ11, HNF1A, HNF4A, HNF1B
